Source: Rummagene, which extracts columns of genes from supplementary tables. Genes are given as human symbols even where the study used another organism, and not in the table's order.

Genes (5): CDH1, CTNNB1, CXCL12, KRT7, MUC16
Column: 41598_2024_63252_MOESM4_ESM.docx-0-Gene

Paper: PMC11178885
